Paper: PMC9107052
Gene lists read by software from the paper's tables and supplementary files (Rummagene). Names were converted to human gene symbols, whatever the organism studied; row order is not kept.

Column: OMCL2022-4913534.nxml--Gene_name
Caption: 1, and 1219 inflammatory osteolysis-related human genes were collected from the GeneCards database (Supplement **Table 2**)  20 targets of D7 on inflammatory osteolysisHLA-APTPRCSIRT1CASRACEHSP90AA1TNFFOSCCR5CA2SYKPDGFRBCTSDIKBKBPIN1FDFT1ADAM8ALKMMP10MMP12
Genes (20): CCR5, SYK, CASR, MMP10, FOS, SIRT1, MMP12, HSP90AA1, PIN1, PTPRC, PDGFRB, IKBKB, ACE, ADAM8, TNF, CA2, ALK, FDFT1, HLA-A, CTSD
